Paper: PMC4103802
Source: Rummagene, which extracts columns of genes from supplementary tables. Genes are given as human symbols even where the study used another organism, and not in the table's order.

Column: pone.0100985.pdf-0-Kinase
Genes (9): PHKG1, DYRK1B, CAMK1, CAMK2G, DAPK1, STK24, MARK3, CAMKK2, TLK1
